Paper: PMC5595890
Source: Rummagene, which extracts columns of genes from supplementary tables. Genes are given as human symbols even where the study used another organism, and not in the table's order.

Column: 41598_2017_Article_11035.nxml--Gene_Symbol
Caption: with variant detection, we designed a smMIP set for targeted detection and sequencing of **1**  Metabolic transcripts for smMIP designABATACACAACACBACLYACO2ACSS2ALDOAARHGAP26ATG4AATP5A1ATP5C1BCAT1BCAT2C12orf5 (TIGAR)CA12CA9CBR1CBSCHKACKBCPT1ACSCYCSD2HGDHEGLN1ENO1EPAS1FASNFHG6PCG6PDGAD1GAPDHGCLCGCLMGFPT1GLDCGLSGLUD1GLUD2GLULGOT1GPIGPTGSSHIF1AHK1HK2HK3IDH1IDH2IDH3AIDH3BIDH3GL2HGDHLDHALDHBMAPK8MDH1MDH2MYCNAMPTNAPRT1NOX1NOX3NOX4NQO1OGDHPARP1PCPDHA1PDK1PFKFB1PFKMPGAM1PGDPGK1PGK2PKMPRDX1PRKAA1PRKAA2RPIASDHASDHBSDHCSDHDSLC16A1SLC16A3SLC16A7SLC1A2SLC25A5SLC2A1SLC2A3SLC5A1SLC7A1SLC9A1SOD1SOD2TALDO1TP53I3TXNVHL
Genes (102): L2HGDH CA9 NAMPT FH ACACA HK3 PDHA1 G6PC1 ACO2 LDHA PGAM1 PGK1 G6PD BCAT2 IDH3A ATG4A NOX3 GSS SLC16A7 CYCS SLC16A1 SLC9A1 BCAT1 GLUD1 GLDC IDH2 CA12 OGDH CS PGD SDHD SDHC PDK1 SDHA GOT1 NAPRT ACSS2 GAD1 PGK2 EPAS1 SLC2A3 NOX4 CBS ABAT IDH1 ATP5F1C EGLN1 ATP5F1A PARP1 SLC25A5 SLC2A1 HIF1A TXN IDH3B GLUL GFPT1 SOD2 MAPK8 GCLM CPT1A HK2 SLC5A1 CBR1 PFKFB1 SLC1A2 PRKAA1 GPT PC TALDO1 FASN PKM PFKM MYC D2HGDH CHKA VHL PRKAA2 HK1 GLUD2 SDHB ACACB CKB ALDOA ACLY GPI ENO1 MDH1 NOX1 IDH3G MDH2 ARHGAP26 GAPDH SLC16A3 GCLC PRDX1 SOD1 NQO1 SLC7A1 LDHB GLS TP53I3 RPIA
